Paper: PMC6226004
Source: Rummagene, which extracts columns of genes from supplementary tables. Genes are given as human symbols even where the study used another organism, and not in the table's order.

Column: v1.xml-Table_1-Description
Genes (14): KLK10, KLK11, KLK12, KLK13, KLK14, KLK15, KLK2, KLK3, KLK4, KLK5, KLK6, KLK7, KLK8, KLK9
